Paper: PMC11490389
Gene lists read by software from the paper's tables and supplementary files (Rummagene). Names were converted to human gene symbols, whatever the organism studied; row order is not kept.

Column: v1.xml-Table_2-Unnamed_0
Genes (6): ASCL1, DLL3, NEUROD1, PLCG2, POU2F3, YAP1
